Gene lists read by software from the paper's tables and supplementary files (Rummagene). Names were converted to human gene symbols, whatever the organism studied; row order is not kept.

Genes (475): A1CF ABCC1 ABHD17A ACIN1 ACOT7 ACOX3 ACSL1 ADAMTS12 ADAMTS14 ADAP1 ADARB2 ADGRB1 ADGRE3 AGBL2 AGO2 AGPAT5 AIFM2 AIG1 AK9 AKAP13 AKAP9 ALDH9A1 AMPD3 ANAPC11 ANKRD11 AOPEP AP1M2 AP2A1 AP3D1 APOBEC3C AQP10 ARHGAP32 ARL6IP1 ARMH1 ASB10 ASCC3 ASH1L ASPHD2 ASPRV1 ASXL2 ATG4B ATP11A ATP2A3 ATP5F1E ATP8B1 ATPAF1 BCAR1 BEND7 BEST4 BLNK BMAL1 BTD BUD31 C10orf90 C1orf122 C2orf42 C6orf163 CA13 CABCOCO1 CAMK2G CAPN15 CARD14 CASTOR2 CATSPER2 CBX8 CCDC152 CCDC177 CCDC191 CCDC50 CCHCR1 CCN1 CCN5 CDC26 CDCA7L CDK12 CDK5RAP2 CEACAM7 CEACAM8 CELF5 CFAP61 CHCHD6 CHD4 CHRM3 CIAO2B CIROZ CKAP2L CLCA4 CLMN CNOT2 COA1 COL27A1 COL5A1 COQ7 CORO1C CPNE4 CRHR1 CSDC2 CSTL1 CTNNBL1 CTTNBP2 CUX2 CWC27 CYRIA DAPK3 DDX11 DDX24 DDX4 DEFB123 DENND3 DGKG DHX32 DIP2C DMTF1 DNAJC6 DNPEP DNTT DRC8 DST DTX1 DZIP3 E2F3 EBF3 EEF1B2 EGFL8 EHMT2 EIF4G1 EIPR1 EMC10 EPS15L1 ERBIN ERCC6L2 ERGIC2 ERI3 ERICH1 ESRP1 EXOC2 FAM110B FAM13A FAM181B FAM193B FAM20B FAM219B FANCM FARP2 FASTK FBLN2 FBRSL1 FBXL8 FBXW7 FES FEZ1 FGD4 FGD5 FGF6 FGFR1 FNBP4 FOXA3 FOXN3 FOXO1 FOXR1 FXYD3 G2E3 GALE GALNT9 GAS7 GBE1 GBP3 GFPT2 GGT5 GMIP GNA11 GNAS GNG7 GOLGA3 GPBAR1 GPHB5 GPN1 GPR19 GRIK1 GUCA1B HCRTR2 HIC2 HIPK1 HIVEP3 HLA-DMB HLA-DOA HLA-DOB HMGXB3 ICMT IGHMBP2 IGSF3 IMMP2L INHBB INSL4 INSR INTS1 IQCE IQSEC1 ITGB3 JADE2 JAG1 KCNC2 KCNJ16 KCTD19 KHDC3L KIAA0825 KIF26B KIF4B KLF16 KLK3 KLRF2 KNDC1 KREMEN2 KRTAP1-4 LCE2C LCE5A LGALS7B LMO4 LOXHD1 LRRC28 LRRC72 LSM3 LSS LTA LY6D LZTR1 MACF1 MAPK7 MAPKAPK3 MARCHF4 MAST2 MAST4 MCF2L MDH2 MED12L MED4 MEF2C MEIS2 MEIS3 MGMT MIGA1 MLLT6 MLXIPL MMP17 MMP24OS MPPED2 MRAP MRPL11 MSI2 MSL1 MTCH2 MTIF2 MVP MYO18A NACC1 NALCN NAPG NARF NBEAL2 NCLN NCOA2 NCOR2 NCSTN NDUFAB1 NDUFAF1 NDUFB5 NECTIN2 NEK10 NEU1 NFKBIL1 NFKBIZ NHSL3 NLK NOL4L NOSIP NPAS2 NSD1 NTN1 NUCKS1 NUMBL NXN OR2B11 OSBPL3 OXT PANK2 PAX6 PCGF3 PCK2 PCLO PCNT PCNX3 PDCD6IP PDCL2 PDPN PEPD PFKP PGBD1 PHF21B PIBF1 PIEZO1 PILRB PKP3 PLAAT2 PLCD1 PLSCR1 PLXNA4 PMP2 POMGNT2 PPARA PPIP5K2 PPP1CC PPP2R5A PPP5C PPWD1 PRDM16 PRDM6 PRKCA PRR3 PSMG3 PTAFR PTGES3 PTPRN2 RAB40C RAD51B RAPGEF1 RASGEF1A RASSF4 RBAK RBM12B RBM19 RBP3 RBPMS RDH14 RIN3 RNF220 ROBO1 ROCK1 RORA RSU1 RWDD1 RXRA SAMD4A SASH1 SCARA5 SCARB1 SCD5 SCGB1D4 SCGB3A1 SCIN SCN5A SDK1 SEC16A SFMBT1 SGK2 SH3BP2 SIMC1 SIPA1L3 SLC22A11 SLC25A31 SLC29A4 SLC2A1 SLC2A11 SLC2A6 SLC2A8 SLC30A3 SLC4A5 SLC5A6 SLC71A2 SLC7A5 SLC8A3 SLIT1 SMAGP SMCO3 SNX29 SP2 SPATA16 SPG7 SRARP SRBD1 SRRM3 SRSF7 SSH2 SSRP1 SSTR1 STMN3 SULT4A1 SUN1 SYBU SYNE2 SYNE3 TAC4 TADA2B TAFA5 TALDO1 TAT TBCA TBCD TBCE TCF25 TENM3 TFAP2B THRAP3 TIAM2 TIPE2 TMEM200A TMEM203 TMEM209 TMEM242 TMEM94 TNRC18 TP53 TPM2 TRAF2 TRAK1 TRAPPC4 TRHDE TRIP10 TRPM6 TRRAP TSC2 TSHZ1 TSPYL1 TSSK1B TTC22 TTC7A TUBB TUBGCP6 UBE2E1 UBE2J2 UBE2O UBQLN1 UBTF UBXN10 UBXN6 UCMA UGGT1 UNK USP34 USP42 VAPA VGLL4 VPS28 VPS35L VPS53 WDFY1 WDPCP WDR20 WDR47 WWOX WWP2 XKR4 ZBTB20 ZBTB25 ZBTB47 ZCCHC8 ZFPM1 ZFR2 ZGLP1 ZNF143 ZNF146 ZNF236 ZNF268 ZNF273 ZNF28 ZNF394 ZNF423 ZNF432 ZNF438 ZNF443 ZNF532 ZNF764 ZNF791 ZNF862 ZPR1 ZW10
Column: Table1.XLSX-truDML-gene
Caption: Click here for additional data file

Paper: PMC9203887
